Source: Rummagene, which extracts columns of genes from supplementary tables. Genes are given as human symbols even where the study used another organism, and not in the table's order.

Genes (19): AXL, BEST1, CDH2, CDH3, GAPDH, KL, LRAT, MERTK, MITF, RDH10, RDH5, RLBP1, RPE65, TJP1, TRPM1, TRPM3, TYR, TYRO3, VIM
Column: mv-v23-60.nxml--Gene_symbol
Caption: **Table 3**  Selected downregulated genes in the differentiated RPE cellsCell CycleTGFBISERPINE1TAGLNNPPBCDK1CPA4UBE2CCENPFCEP55CDC6CCNB2BUB1BIRC5CCNE2CDC20MKI67AURKBE2F1PLK1CDC25CTranscription FactorsANKRD1HIST2H3CTOP2APTTG1JUNRRM2

Genes (26): ANKRD1, AURKB, BIRC5, BUB1, CCNB2, CCNE2, CDC20, CDC25C, CDC6, CDK1, CENPF, CEP55, CPA4, E2F1, H3C14, JUN, MKI67, NPPB, PLK1, PTTG1, RRM2, SERPINE1, TAGLN, TGFBI, TOP2A, UBE2C
Column: mv-v23-60.nxml--Gene

Paper: PMC5360456
